Paper: PMC10123470
Gene lists read by software from the paper's tables and supplementary files (Rummagene). Names were converted to human gene symbols, whatever the organism studied; row order is not kept.

Column: 13567_2023_1164_MOESM1_ESM.docx-0-Gene_Primers
Caption: curve method. All primers used for quantitative real-time PCR are listed in Additional file **1**  Additional file 1. Primers used for real-time PCR
Genes (11): RIGI, TLR1, TLR10, TLR2, TLR3, TLR4, TLR5, TLR6, TLR7, TLR8, TLR9
